Paper: PMC7346356
Source: Rummagene, which extracts columns of genes from supplementary tables. Genes are given as human symbols even where the study used another organism, and not in the table's order.

Column: 40478_2020_973_MOESM2_ESM.xlsx-Sheet1-Unnamed_1
Caption: In the course of routine mutational profiling of 55**2**  Additional file 2 : Table S2. Genomic alterations detected by NGS in MYCN amplified SP-EPN cases
Genes (9): ATM, EGFR, FANCD2, KIT, MAX, MYCN, NOTCH2, POLE, PTCH1

Column: 40478_2020_973_MOESM1_ESM.docx-0-ACVR1
Caption: designed to detect small nucleotide variants in 56 genes, copy number variants (CNVs) in 2**1**  Additional file 1 : Table S1. Custom PBTP NGS panel gene content
Genes (6): CHEK1, H3C2, MET, NTRK2, RB1, TP53

Column: 40478_2020_973_MOESM1_ESM.docx-0-AKT1
Caption: designed to detect small nucleotide variants in 56 genes, copy number variants (CNVs) in 2**1**  Additional file 1 : Table S1. Custom PBTP NGS panel gene content
Genes (6): CHEK2, H3C3, MSH6, NTRK3, SETD2, TRAF7

Column: 40478_2020_973_MOESM1_ESM.docx-0-ATRX
Caption: designed to detect small nucleotide variants in 56 genes, copy number variants (CNVs) in 2**1**  Additional file 1 : Table S1. Custom PBTP NGS panel gene content
Genes (5): CIC, HRAS, MYC, PARP1, SIRT2

Column: 40478_2020_973_MOESM1_ESM.docx-0-BRAF
Caption: designed to detect small nucleotide variants in 56 genes, copy number variants (CNVs) in 2**1**  Additional file 1 : Table S1. Custom PBTP NGS panel gene content
Genes (5): CTNNB1, IDH1, MYCN, PDGFRA, SMARCA4

Column: 40478_2020_973_MOESM1_ESM.docx-0-CCND2
Caption: designed to detect small nucleotide variants in 56 genes, copy number variants (CNVs) in 2**1**  Additional file 1 : Table S1. Custom PBTP NGS panel gene content
Genes (5): DDX3X, IDH2, NF1, PIK3CA, SMARCB1

Column: 40478_2020_973_MOESM1_ESM.docx-0-CCND3
Caption: designed to detect small nucleotide variants in 56 genes, copy number variants (CNVs) in 2**1**  Additional file 1 : Table S1. Custom PBTP NGS panel gene content
Genes (5): EGFR, IGF1R, NF2, PIK3R1, SMO

Column: 40478_2020_973_MOESM1_ESM.docx-0-CDK4
Caption: designed to detect small nucleotide variants in 56 genes, copy number variants (CNVs) in 2**1**  Additional file 1 : Table S1. Custom PBTP NGS panel gene content
Genes (5): FGFR1, KLF4, NOTCH1, PPM1D, SOX2

Column: 40478_2020_973_MOESM1_ESM.docx-0-CDK6
Caption: designed to detect small nucleotide variants in 56 genes, copy number variants (CNVs) in 2**1**  Additional file 1 : Table S1. Custom PBTP NGS panel gene content
Genes (5): FUBP1, KRAS, NRAS, PTCH1, SUFU

Column: 40478_2020_973_MOESM1_ESM.docx-0-CDKN2A
Caption: designed to detect small nucleotide variants in 56 genes, copy number variants (CNVs) in 2**1**  Additional file 1 : Table S1. Custom PBTP NGS panel gene content
Genes (5): H3-3A, MDM2, NTRK1, PTEN, TERT
